Paper: PMC9801604
Source: Rummagene, which extracts columns of genes from supplementary tables. Genes are given as human symbols even where the study used another organism, and not in the table's order.

Column: 12885_2022_Article_10490.nxml--Gene
Caption: methylation, including N1-methyladenosines (m1A), pseudouridine (Ψ) modifications, 5-methylcytosine (m5C) modifications, and 2′-O-methylations (2′-O-Me) (Table **3**)  RNA Modifications of the Proposed Signature from RMBase v2.0CDKN2ATIGITCOL4A4PXDNCHODLLMO3KCNJ12L1CAMEPHB1
Genes (9): CDKN2A, CHODL, COL4A4, EPHB1, KCNJ12, L1CAM, LMO3, PXDN, TIGIT
